Source: Rummagene, which extracts columns of genes from supplementary tables. Genes are given as human symbols even where the study used another organism, and not in the table's order.

Genes (1568): ABCF2, MCM6, PMPCB, CTSS, ATXN2L, UCHL3, PSMD5, AIMP2, METAP2, DNM2, MMAB, HDDC2, TKT, PELO, SF3B3, ETHE1, PRPF31, PSME3, GATM, ARL6IP5, TUBA4A, EHD3, POU2AF1, LNPEP, PSMD2, ATP5F1B, STK10, FKBP5, LSM4, COX5A, GNAS, GATD3, RPL12, USP7, RPS14, EIF3H, RBM14, SEC61B, DCTN2, PAICS, RAD21, NONO, MAP4, HUWE1, PGLS, FN3KRP, RIDA, HLA-DRB5, CTPS1, SGTA, RAP1B, RPS3A, UQCRH, CSTB, HPRT1, OSTC, CSE1L, KCNIP3, PSMB6, P4HB, PACSIN2, RPL31, PFN1, PTCD3, GCN1, NANS, HLA-G, UQCRC2, CHMP5, PNN, TOP1, DBN1, ICAM1, GOT1, ANXA1, FUCA1, RPL27, ADSL, H2AC21, EWSR1, RAD23B, HCFC1, NDUFAB1, ARPC3, LAP3, SNRNP200, TARS1, RPS27L, SCPEP1, TMED9, PGM2, PCBP1, IFI16, PSMD13, PSMA5, IFIT3, PUF60, KYAT3, OLA1, SRSF1, CARHSP1, PABPN1, ALDH1L1, ATP5PF, TPP2, HADH, PDHA1, HAT1, SASH3, SMC3, FAS, TK1, PPM1A, NCKAP1L, NCALD, EIF4E, ATP13A1, FNTA, GNPAT, SLC3A2, TBL2, RCC1, RPS15, SEH1L, BRK1, CLIC6, NAP1L1, TREX1, EPB41L2, HLA-DPB1, SDF2L1, F13A1, STRAP, MX1, NAE1, SF3B2, CHMP4A, AP1M1, FCRLA, CARM1, GNG5, STMN1, MZB1, RFTN1, SPN, AKR1B1, CKAP4, GANAB, RFC2, SFT2D2, EIF3J, CALR, C2orf80, TRMT10C, PPP1CC, ACAA1, GNL3, NAA10, DLST, MRPL12, SSR4, NT5DC1, SEC13, ETFA, RPL13, HMGB2, COX5B, NDUFV1, PHB1, SFXN3, RAB7A, FCER2, PRKDC, EIF2AK2, DNPH1, LYPLA2, CSRP1, PSMA3, EIF2S1, ADH5, PTBP1, RPL4, TUBB6, DIAPH1, PSMB3, SCFD1, PARK7, CISD1, SRP68, ASMTL, PGRMC1, RAP2C, DCPS, UBE2I, RAD50, PHGDH, ZNF207, DCTPP1, AGK, PSMB10, EFTUD2, FMNL1, PRKCSH, CANX, WBP11, PATL1, CD81, NOC2L, SSR3, HNRNPAB, GLO1, PSMD11, PRDX4, SMC1A, RPLP1, UFC1, NUP50, SP100, COPS3, CNPY2, SEC24D, EIF5B, STT3B, ACOT9, PTGES3, CSDE1, HMGN4, UFM1, FUS, RPS24, HSPD1, CDV3, GLS, APEX1, NDUFS1, MTA2, ACADM, DBNL, SLC25A4, TUBB3, ELOB, XRCC5, NDUFS6, ABCF1, ACIN1, TCEA1, VAPA, SNX1, SLC16A3, DDX18, RPS28, PPID, FKBP1A, PPIA, ICAM3, CNDP2, XPO1, PDCD4, GMPPB, HADHB, B2M, PDCD5, ACSL1, MIF, SRPRB, FASN, CLINT1, FKBP2, GET3, MTHFD1, DDX1, HTT, NDUFB10, H4C1, DNAJC2, MCM7, MDH1, CPNE3, ACAT2, TMSB10, NDUFB9, PDCD6IP, DHRS7, DLAT, TIMM9, RPS4Y1, PSAP, MYO1G, ARL3, JPT1, PSIP1, LRRC47, NSF, NFKB1, RAVER1, RPS16, HNRNPDL, RANBP2, CALU, PAFAH1B1, KIF2A, ATP5F1C, CELF1, SDHB, EPRS1, HDLBP, TFG, RPL30, RAB1B, RO60, TIMM44, SFPQ, PPIL1, UTS2, PIP4K2A, RPA3, GDI2, FKBP4, H1-4, MTCH2, MANF, TIMM13, CORO1C, PGAM5, SAFB, LASP1, SKP1, PLEKHO2, FH, LIMD2, HLA-DRB4, ATP5PO, TLN1, UBXN7, RAB21, PYCR1, ELAVL1, MOB3A, NTMT1, STXBP2, PDIA4, ACAA2, SRM, APEH, RAB2A, ARHGDIA, GORASP2, MAT2B, RPL9, FLOT1, BUB3, MNDA, CLPP, PLP2, WAS, APOBEC3C, IFT25, FAM162A, ATP5F1D, YY1, PPP1CB, ATP1A1, LUC7L2, AIP, RANBP3, SRP14, EIF4B, RRBP1, HRH4, HMGCL, IL16, NAA15, COX6C, COX17, SNX3, VARS1, P4HA1, LGMN, SWAP70, SLC25A5, ACP1, ANP32A, PDHB, M6PR, DBI, HLA-E, POLR2H, DNAJC8, COX4I1, SEC31A, ATP5PD, CAP1, RPL6, IFIT1, COPE, GAPDH, LPXN, CCT3, LDHB, ENSA, NUCLEOLIN, PITPNB, LARS1, RCN1, PTPN1, ACADS, ANXA6, ACTL6A, KATNAL2, CYB5R3, HSPH1, PNPT1, SF3B5, STX7, LSM2, CNTRL, RFC4, PTPN11, DDX46, ALDH1B1, FABP5, BCLAF1, RABGAP1L, NSFL1C, GDI1, CELF2, CLTB, MRPS22, PYCR2, FAM124B, MGMT, GRK2, THOP1, OGA, EPS15, ANP32B, PPIB, GNAI3, LSM3, GMPS, IDI1, BPNT1, APOB, NDUFA13, HLA-DRB3, COTL1, MCM2, TXN2, RHOG, HNRNPL, SLIRP, RSL1D1, CROCC, EML4, PSMD10, DDX17, RHOA, GSTP1, MSN, PRDX3, SRP19, EMG1, H1-2, SCRN1, PABPC4, CPOX, VTA1, LBR, PML, ACTN4, ESYT1, WDR43, NSDHL, ACAD9, RPS25, HNRNPA0, CHCHD3, EZR, UBA1, SNRPB2, RACK1, MYDGF, GNAI2, RPS19, FLAD1, IRF4, PSME1, ENO2, USP14, FSCN1, SYNGR2, PRKAR1A, SPCS1, SRGN, EIF3D, GCSAM, FKBP8, MCCC1, VCL, RPN2, DDX42, CUL4B, ACTB, CCT6A, RTRAF, LMAN1, SRP54, FAH, GSTO1, SMAP2, TOMM22, KCNAB2, ATP5MK, PDCD6, CYB5A, RPL37A, NUDT5, HSPA9, GTPBP1, CFL1, RBBP4, PSMB2, SH3BGRL3, THEMIS2, DSTN, YWHAE, FDXR, UBA7, SSB, ARL1, SH3KBP1, SEC24C, HSDL2, PTMS, HMGN2, CTSZ, HADHA, PRPF8, VRK1, TAPBP, PSPC1, MYH9, RDH11, NAPA, HCLS1, CD47, ADAR, TOR1AIP1, AGFG1, SEC23B, PSMD12, SLTM, RPS21, CSK, RTCA, HNRNPH2, PSMD14, SUMO1, BLMH, PMM2, NOP56, TOP2B, SNU13, KHDRBS1, COPS8, PSMC4, RANBP1, LY75, CRIP1, TBCB, HLA-C, CCT8, AK2, ARHGAP45, RPL36AL, NCF2, EEF1G, PCK2, DARS2, HSD17B4, AARS1, PRKCB, RNASET2, MTDH, PA2G4, MAPRE1, SEC62, PTPA, PPP2R2A, BCKDHA, RANGAP1, TAGLN2, SNRPC, NDUFA9, TMED2, NME1, EIF5, RPL19, MTPN, MIX23, CPNE1, NACA, PRPF6, PSAT1, LRRFIP1, RPS15A, SF3B1, PLCG2, CAND1, FDPS, DDX39B, PRDX6, ANKRD30B, YBX1, MAGT1, AIMP1, SQOR, PTPRC, PYCARD, UQCRB, DTYMK, LAMTOR1, TFAM, G3BP2, CAST, ATP5IF1, IMPDH2, TMEM263, SART3, DIS3, TIMCC, BANF1, SLC25A1, HSPA8, EIF4H, ACTR2, U2AF1, F11R, SRSF7, SF3A3, RBX1, TARDBP, VIM, RPS18, RCSD1, DYNC1I2, RPL18, EIF2A, PARP1, EIF3M, IL4I1, NEK9, TYMP, RPL7, CAMK2D, HIGD1A, GPX3, EIF3B, PSMB4, DNAJA2, ETF1, ARHGAP17, EIF6, HDAC1, IPO4, NDUFV2, G6PD, ILF2, NUP54, ATP2A2, COMT, RPSA, RBM8A, TOMM70, SRSF2, SNRNP40, TALDO1, HLA-B, SNRPA, SH3BP1, GRB2, ILF3, HNRNPUL1, PSMF1, RPLP2, PCBP2, ATXN10, GBE1, RPL28, PFKP, RPL5, ATL3, ME2, MT-CO2, TMSB4X, BST2, SSBP1, PIP4K2B, SLC25A3, GSR, TRIOBP, MSH6, ASNS, PSMD8, ENOPH1, ARPC5, AP2M1, RPL35, TAP1, ACO2, FUBP1, APOC3, PHPT1, HMGB3, KYNU, NOLC1, RPL10, BAX, SRSF11, RAN, MCM4, HIKESHI, KHSRP, ITGB2, PMPCA, RPS12, RAB8B, DDX39A, CCAR2, CBX5, GPHN, CNN2, LMNB2, EIF3K, IGF2BP3, RPL27A, PYM1, PRDX1, FAM120A, FERMT3, SNRNP70, HMGN1, SARNP, CPSF6, EHD4, PGD, ARHGDIB, HNRNPA3, TPM3, CD74, PAK2, RPL14, TPD52, DDX6, SLC25A11, TOMM6, CUL2, SEC23A, EEA1, TSLIG3A, CDC37, IMMT, PFAS, OXCT1, CLUH, MVD, RPL7A, DNHD1, CHMP2A, IQGAP1, BCAP31, ARCN1, CORO1A, FARSA, LPA, HNRNPR, IST1, BASP1, CLIC2, TRA2B, ATP6V1A, ERH, PRPF40A, YWHAH, CRYZ, HSCB, LDHA, CIRBP, UBA6, HDGFL2, SERPINB9, MRPS23, PPP1R18, MLEC, SRI, CLTA, EIF4A3, SRSF3, PFKL, SNX8, TRIR, EBP, NUDT21, PSMB9, FARSB, PHB2, PSMA6, AKR7A2, PPP1CA, ESD, SQSTM1, PPIH, TUBB, PRDX2, FBL, AIFM1, ACTR3, ERAP1, FIS1, OAS2, CLIP2, IFI44L, RAB3GAP2, PPP5C, UGDH, STAT3, ACTG1, BZW1, HUS1B, KPNB1, S100A4, PSMA4, RPS13, MCM5, FLOT2, RPS6, CLIC1, SMU1, SEC61G, SUCLG1, SAR1A, VCP, CCT2, MT-ATP6, RPA2, PSMD4, SF3B6, DDRGK1, NASP, RPL34, ARPC2, PEA15, RPL35A, DNAJC7, CTSH, HLA-DRB1, TPR, RPS17, SRP72, PPA1, HDGF, MAP2K2, GLRX3, ERO1A, XRN2, RTCB, MATR3, TPM2, IFIH1, CORO1B, SLFN5, APOL2, CYP51A1, DYNLRB1, CLIC4, RPL24, IDH3B, PEF1, UCHL5, ABHD14B, CDC42, RARS1, RPN1, ACTBL2, COPA, DCPH1, HMGA1, SRRM1, COPB2, NPM1, SAE1, RPL8, NOP2, STOML2, TXNDC17, NUP155, GAR1, REEP5, SSRP1, CD70, SEC63, CHTOP, PNP, UQCRC1, DDX5, PLIN3, RPS3, LSM6, RALY, PLXNA1, PRPF19, PSMD9, MRPL44, XRCC6, RYR2, RAC2, EIF3L, VDAC1, LONP1, NFKB2, ETFB, EDF1, KPNA2, IDH3G, CAT, SNX2, ADK, DPYSL2, CLNS1A, EEF1D, ALDH18A1, IDH2, CAD, UBE2K, SFN, TMED10, AHSA1, SLAMF1, PGK1, PPP1R14B, ACADSB, TTN, GSN, PSMC5, ACAT1, GNB1, LRPPRC, THRAP3, SDHA, MACROH2A1, COG3, PSMC3, MRE11, TBCA, ENO1, RPS29, CAPNS1, ERP44, STIP1, RHOC, ARPC5L, PDIA6, VDAC3, HLA-DRA, RUVBL1, TMOD3, CYFIP1, CEP290, TAP2, SRP9, HNRNPD, TSFM, BLVRB, PSMD6, DDB1, RBM4, VDAC2, HSPB1, ADA, TUBB2B, GLRX, GSS, EVL, APMAP, HSPA4, HSP90B1, EHD1, APBB1IP, GGCT, EIF4G1, PLS3, PAK1, TCOF1, CSTF2, CTNNBL1, PFN2, SUB1, ARHGAP1, ABCE1, S100A11, SHMT2, GALNT2, AHCY, ATP1B3, PFDN6, AP3B1, MT-ATP8, MCM3, IRF5, DNM1L, CAPG, HLA-DQA1, SNRPD2, RPL22, COX6B1, HIBADH, EIF3G, ANXA4, BSG, RNH1, FEN1, HSPA5, WDR1, SMC2, ZMPSTE24, ACTR1A, LTA4H, ALYREF, DARS1, TNPO3, RPL15, DRG1, NARS1, BTK, GFUS, RBM39, ARGLU1, RPS9, PSMD3, NAP1L4, CS, RPL10A, TPI1, IKZF3, PRDX5, TRAF1, MMS19, PFDN5, RAB14, SF3A2, PTBP3, TXNDC12, GMPPA, RNPEP, UBE2L3, SH3BGRL, UGGT1, GFPT1, CYRIB, CD38, GRPEL1, OXSR1, ANXA7, HVCN1, CHMP4B, PRPS2, SRSF5, BID, NDUFA10, LYPLA1, RAB8A, NUTF2, ISG15, CRKL, PPP2R1A, SMARCA5, TUBA1B, COPS6, AP1B1, ELOC, ATP1B1, RPA1, ANXA11, DOCK2, BCAT1, FIP1L1, RPS23, MYO9B, RAP1A, MYL6, ATP5F1A, EML2, USP5, EIF2B1, INPP5D, EFHD2, TOM1, KPNA3, PFKM, EEF2, CYCS, LMAN2, H1-5, VASP, WARS1, SF3B4, TNPO1, DNAJB11, TEKT1, ATP5MG, RPL3, ISG20, CD59, MS4A1, DEK, PIGR, CD53, H2BW2, MYO1E, TFRC, HK1, VPS29, WDR77, NSUN2, SPCS3, RPS4X, VKORC1, COPS4, PSMC1, OSTF1, STMN2, PSMC6, HNRNPH3, RPS7, NIPSNAP1, RBBP7, SERPINB10, H1-3, RPL18A, SURF4, BOLA2, CIAPIN1, RPL21, DHX15, DNAH5, THBS1, PSMB1, PDXK, STAT1, HIBCH, NMT1, TOMM40, SPTAN1, PSMB7, GSTK1, CAPN1, RCC2, ACTN1, MYH14, LAMP1, GSDME, CYB5R2, LYAR, OTUB1, PSME2, TPM4, RBM3, EIF3I, EIF2S2, LAMTOR3, GNG7, AK3, HK2, CCT4, MYO1C, PSMC2, RPS5, PSMA2, RECQL, TXNL1, WASF2, GLOD4, DFFB, ANXA5, LMNA, UBA3, ZGRF1, HLA-DMB, POLR2E, OGDH, PRMT1, MYH10, HP1BP3, STT3A, PRPSAP2, NUP93, CYB5B, C1QBP, SPCS2, GTF2I, ATP5ME, HYOU1, PSMD7, IPO5, GMFG, HSP90AA1, BTF3L4, HLA-DPA1, TRMT112, CD2AP, NDUFS4, NAGK, MDH2, CTSC, ECH1, BCCIP, USO1, HSD17B10, DNAJA1, RAB1A, FNBP1, AGPAT5, RPS8, RASAL3, RAD23A, CD44, ACOT7, NAMPT, TUBB2A, UTP18, GART, ARF5, SUCLG2, IDH3A, SNX5, NIBAN1, PDIA3, CBX3, PGM1, TUBB8, MRPS9, PPME1, HLA-A, FKBP3, CARS1, TXN, TCP1, MYBBP1A, TXNDC5, TPT1, ATAD3A, PPIF, PRMT5, PEBP1, UQCRQ, FLII, SNRPD3, ITPA, G3BP1, NUP62, ANP32E, PTK2B, MAPK1IP1L, PMVK, CAPZA2, LSP1, EIF4G2, LSM8, DDX19B, SPTBN1, ATP6V1B2, DYNC1H1, TUFM, ERP29, APRT, SLC25A6, NCF1, RGS10, TSTD1, ENTPD1, NDUFB11, NNT, GSPT2, EIF3A, RBM25, OTUB2, COPZ1, MT-CO3, TRIM4, CD58, CACYBP, RTN4, NDUFA7, NDUFA8, NOP58, SYNE1, COXFA4, GOT2, ADRM1, SOD1, DAZAP1, NPC2, PLPBP, SF1, DUT, SH3GLB1, TWF2, LCP1, UBA2, KTN1, TAF15, COX7A2, CCT6B, ACADVL, NDUFS3, OSBP, ACTR1B, PSMA7, RPL29, HNRNPC, SNAP23, TIMM10, MARCKS, TPD52L2, HSD17B12, GFM1, RPL23A, ADSS2, RRM1, DDOST, NPM3, PCNP, DDX47, UBE2M, SORD, UBAP2L, UBE2V2, U2AF2, RPL23, GSPT1, TMX1, PDAP1, USP39, PCNA, TTLL12, RABGGTA, CASP3, SEC23IP, VPS35, TXNRD1, SEC22B, YWHAG, PUDP, ABRACL, PTMA, CMPK1, EEF1B2, UGP2, RAB35, IVL, ATOX1, YWHAB, EBI3, IRAG2, ZYX, EIF4A2, NUDC, SUCLA2, USP10, IMPDH1, TSLIG3B, PPP1R7, TTC1, UBE2G1, OAS3, UBQLN1, LMNB1, PLEK, SEMA7A, BLVRA, YARS1, COPB1, NUP210, GPD2, PRKCD, SCAMP3, PPCS, TSN, LETM1, HINT2, YWHAQ, RBM17, EIF4A1, RUVBL2, NUMA1, ARPC1B, MTHFD2, UCHL1, LACTB, POR, DHX9, NAA50, HSP90AB1, MGST1, HMGN5, ARHGAP30, PTPN6, MCCC2, IFI44, PPM1G, HLA-DQB1, TEX10, TRIP10, PFDN2, MVP, SNRPE, DDX49, MRPS16, HDAC2, CCT7, SFXN1, ARF6, CD99, RPS11, LRRC59, UBE2L6, SERBP1, RNPS1, GPX1, RPS2, IDH1, SNRPD1, FLNA, SUGT1, PRKRA, LGALS1, DHCR7, PRPS1, HMGCS1, TRAP1, ARHGEF1, ACLY, SRSF9, RPL36, ALDH9A1, HNRNPF, NIT2, BAG2, SUMF2, LARP1, PDCD10, YWHAZ, TMEM109, DECR1, KARS1, MRTO4, FAU, AKR1A1, TES, H1-10, UBLCP1, DDX21, GRHPR, DENR, EIF3E, MARCKSL1, WDFY4, CD40, API5, GCA, BTF3, SRRM2, CBR1, NOP10, CCT5, LIMA1, LGALS3, CAPRIN1, ARF4, UPF1, ELMO1, IFI30, HINT1, DKC1, MCTS1, RPL38, SCP2, RPL11, SRRT, ALDOA, TMPO, GNG2, SYNCRIP, MAT2A, RAB5B, ACAP1, TRIM25, MX2, EIF4EBP1, SNRPF, SF3A1, TRPV2, NDUFS8, ATP5PB, CLTC, SUPT16H, ECHS1, SLC7A5, CD48, CDC5L, OPA1, AP2B1, NPEPPS, CCDC50, GPI, THUMPD1, HNRNPU, HNRNPH1, DAP3, EIF3F, NDUFA5, ALDOC, SND1, AK4, VAMP8, ATIC, H3-7, NAT10, ISOC1, TRIM28, QPRT, HNRNPK, IARS1, DPP3, HNRNPA2B1, COPG1, PPA2, PSMG1, HACL2, PKM, WBP2, ATP1A4, EFHD1, AHNAK, HNRNPM, SNRPA1, FCGR2B, PSMA1, CD82, CUTA, FAM3C, NUCKS1, CAPZB, CCDC178, DLD, SSR1, PSMD1, PDLIM1, SMC4, RPS27, CAPZA1, RPS20, RPL32, TMED5, IMPA1, PCMT1, PFDN1, CYFIP2
Column: LSA-2021-01359_TableS2.xlsx-5_LCL_IN_Original-Gene_names

Genes (1230): NACA, HSPA9, NUP93, ADA, TPM4, PMPCA, CD44, RBBP7, SHMT2, EEF1D, RPL32, UQCRC2, ACO2, HTT, MAT2B, GFPT1, TPR, SPTBN1, SNRPC, FUBP1, INPP5D, GSS, PSMA1, EIF3L, CIRBP, SF3A3, PFDN2, ADAR, EIF4A3, CSK, RPL7, PSMA2, SCFD1, ETFB, CD40, EIF3D, ATP5ME, HNRNPH1, ILF2, SRSF7, CRYZ, SEMA7A, PPIF, PFAS, SPCS3, AK3, ATP5F1B, VPS35, ICAM1, RPL18, SRSF3, OXCT1, APEH, WAS, NT5DC1, VDAC1, PSMD1, RPS20, RPL22, H1-3, AHNAK, THOP1, MARCKS, AKR1B1, NOP56, PA2G4, HINT1, PSMD10, CSTF2, CPSF6, EIF3J, STRAP, CPNE3, EIF2AK2, MDH1, ARPC3, PRDX2, YWHAG, RDH11, APEX1, RPLP1, SPCS2, GSTO1, OAS2, SDHB, UBE2M, LRRFIP1, NIT2, KIF2A, UPF1, ARHGAP1, HUWE1, CD59, RPS18, EIF4B, DHX15, PRMT5, NASP, TPD52, SNRPD2, C1QBP, PRDX4, PEA15, SEC13, SH3BGRL, ALDH9A1, ATP5F1A, MYO9B, PITPNB, COX17, EHD4, IFIT1, PPIA, AIMP2, SRP68, NUP210, HADHA, TUBA4A, ATXN2L, GNB1, PCMT1, SNU13, TPM3, NAA15, NSDHL, AIFM1, HYOU1, AIMP1, SEC62, STK10, MAP4, G3BP2, LSP1, PATL1, WARS1, NPM1, PCNA, SNRPA1, CARM1, NUCLEOLIN, CACYBP, ATP1B3, ATP5IF1, PSMD2, HSD17B4, ABCF1, RAB8B, NDUFB10, PDIA4, PSME2, SNRNP70, DLAT, DPYSL2, FKBP2, CLIC6, FERMT3, SF3B1, ACLY, IGF2BP3, RACK1, PYM1, TNPO1, KARS1, SUCLG1, GRB2, RPL9, RPL36, PSMG1, CORO1C, PSMC6, RPS14, NAA10, PTBP1, UQCRH, STMN1, HNRNPA0, ISG15, FAH, DHX9, PML, COPE, B2M, HLA-DRA, RARS1, TAP2, COX6C, SRSF11, CNPY2, KTN1, LSM2, RPS24, RCN1, FDPS, PTMA, HCLS1, DYNLRB1, GRHPR, TMED9, SEC63, RPS16, HK2, PIP4K2B, PSAP, SSB, HPRT1, TUBB8, EIF3A, HLA-A, MT-CO2, RPA1, HIBCH, SSBP1, U2AF2, PMM2, PTBP3, ATP5PB, FBL, TFAM, PDIA3, RPS17, AGPAT5, ERH, EIF3F, PRPS2, GNG2, RTRAF, PMPCB, TES, BLVRB, IL16, EHD1, LARS1, TAPBP, ENOPH1, GNG5, EBI3, GSR, PDCD10, HSPH1, IFI16, RPL28, NCF1, YWHAH, ATP1B1, SUB1, FLNA, HSPB1, RPL11, SLC25A6, ELMO1, RPS15A, CIAPIN1, AP2B1, PLEK, RPS19, LSM6, AP3B1, ANP32A, CKAP4, CHMP4B, HMGB3, GMPS, SUCLG2, SAFB, VAPA, SMAP2, DYNC1H1, CPNE1, NSFL1C, JPT1, LGALS1, NCKAP1L, EEF1B2, CCT7, DNM1L, CAPZA2, RAD23B, ARPC5L, LIMA1, VDAC3, PGK1, PABPN1, ACAA1, PLCG2, TCOF1, DLD, RAB5B, TRIM25, CELF2, DDX1, WDR1, ATIC, IDI1, RPS2, FKBP4, TAF15, ATP6V1B2, MZB1, ARL3, RBM39, CSDE1, PSMA7, ACADVL, HSPA8, UQCRC1, FNBP1, TRAF1, CYRIB, CYCS, ARF4, GLOD4, TFRC, TMED2, LETM1, MTCH2, RPL35A, HLA-DPB1, SNRNP40, KYNU, LAP3, NUDT5, PDCD4, IMMT, HDGFL2, RPL37A, NAMPT, ATP5F1D, ECHS1, P4HA1, LRRC59, IDH2, TPT1, AGFG1, NUMA1, ENO2, MTDH, ENSA, PARK7, ITGB2, ACADM, EFTUD2, DAZAP1, TAP1, SDHA, LYAR, SEH1L, CD47, UQCRB, SEC22B, ANP32E, RPS11, PTPN6, RNPEP, IST1, ALDOC, HSP90B1, FSCN1, USP5, BTK, SNX2, TSLIG3B, ATP5MK, RHOA, UGP2, PGLS, FKBP5, ABCE1, CLIC4, CLINT1, PSIP1, DNAJA2, CNDP2, PGD, YWHAQ, BLMH, RPL4, BCKDHA, PAICS, NDUFV1, CAPG, LUC7L2, GDI1, FKBP1A, ANXA11, LMAN2, SOD1, DSTN, MACROH2A1, USP14, UBXN7, OSTF1, UCHL5, ACTR1B, PSMB4, MRPL44, HLA-DQB1, GLO1, DDX39B, DDX47, IMPA1, ADSL, ERAP1, DIAPH1, ACOT9, SAR1A, RPS23, BTF3, BLVRA, CSE1L, DDB1, TLN1, DBN1, DEK, CANX, SF3A1, SMARCA5, HLA-DRB3, EIF4A2, IMPDH2, PTPRC, RPS25, HMGN5, RPL19, SQOR, RPL34, NDUFA13, PFKM, COPG1, DNAJB11, PDXK, RPS27, FABP5, ARL6IP5, TUBB2B, H4C1, MVP, EEF1G, LSM3, BANF1, ESYT1, RPL18A, ELOC, DDX17, FAM162A, STX7, PPA1, AHSA1, EHD3, LDHA, MCM2, SSRP1, PDLIM1, GPHN, HADHB, SFN, COPB2, MYL6, RPL27A, RPS28, SRSF1, KPNA3, RBM17, RSL1D1, YWHAB, SWAP70, PSMA3, KPNB1, RPL24, RBM8A, FH, ACTG1, DRG1, MYO1C, SNRPB2, DCPS, DDX19B, ALDH18A1, THRAP3, LGMN, OLA1, FIS1, RAB1B, XPO1, RABGAP1L, TPP2, PSMC3, UGGT1, SFXN1, NUDT21, RPL29, CYB5R3, PYCR2, TUBB2A, HSD17B10, LY75, HLA-DPA1, PPIL1, LMAN1, EWSR1, RALY, ACAT2, HLA-E, HMGN2, CTPS1, UBQLN1, DDOST, DDX39A, TPD52L2, CTSZ, RPS29, GMFG, SRPRB, SPTAN1, RNASET2, BOLA2, GSPT2, ACAA2, EIF6, RPL35, RECQL, ADSS2, IQGAP1, H1-2, EIF3K, HMGB2, FKBP3, UCHL3, LARP1, CALU, LIMD2, PSMB7, NUDC, TPI1, API5, TMOD3, PPP1CB, HNRNPA3, CBR1, LAMP1, TRIM28, SP100, SF3B3, PSMD12, MIF, VDAC2, NOP58, ATP5MG, GPI, FEN1, BZW1, GGCT, LSM8, RPL15, GAPDH, CD74, TMX1, STAT1, GNL3, PRPF19, SPN, FCER2, EZR, CDC42, CCT4, NIBAN1, XRCC5, DNAJC8, CPOX, UCHL1, PFKL, TUBB, SF1, ANXA7, DCTN2, RNPS1, MX2, ASNS, PNP, GRPEL1, OTUB1, MRTO4, HSPA5, PSMB9, COX6B1, SRGN, RPL12, RPL10, VPS29, STOML2, GPX1, BSG, UBE2L3, PSMD6, PFDN5, TMPO, CALR, CARS1, CCT6A, DOCK2, NONO, PPIH, ALDOA, PLS3, RPL30, FASN, RPL10A, TXNL1, PSMB6, LMNA, SLC3A2, HNRNPD, PSMA4, HNRNPK, PSME1, RPS12, PLIN3, RPL21, NMT1, ZNF207, TXNRD1, MYH14, METAP2, GTF2I, MAP2K2, ACP1, H2AC21, KCNAB2, EIF2S1, PEBP1, ATP6V1A, HNRNPU, TXNDC5, LYPLA2, PSME3, EVL, TOMM70, PHB2, HNRNPDL, SH3KBP1, MCCC1, HMGCL, ATP5PO, SAE1, ANXA5, H1-4, RPL31, PIP4K2A, LDHB, OXSR1, ACTN4, EIF4G1, PCBP2, TOP2B, ILF3, BAG2, MIX23, HSP90AA1, ACTN1, ARCN1, HNRNPAB, HLA-C, ERP44, SEC23A, PSMC2, CLPP, SQSTM1, FAS, RRM1, MMS19, NAPA, ACTR1A, USP7, BID, HMGN4, PSMD4, ADH5, ARF5, PTPN1, TWF2, RPS3A, ELAVL1, DECR1, TAGLN2, TRAP1, SKP1, CLTA, TMSB10, SMC3, PSMC1, MS4A1, SNRPF, TCEA1, NUP155, UGDH, ERP29, ACIN1, NAP1L1, NDUFA9, ADK, DDX5, HSP90AB1, SRM, HNRNPUL1, CD81, SRP72, NAA50, ATP1A4, HSPA4, AKR7A2, SERPINB9, S100A11, BPNT1, MRPL12, RPA3, PSMD7, RPS8, RAP1B, RPS4X, PSMA5, ETF1, PRDX1, SGTA, SFPQ, PCK2, IFI44, PPP1R18, EPS15, RCC1, RAC2, YBX1, RPS21, SRRM1, SRRM2, VCP, RAB3GAP2, RAB8A, YWHAE, GCN1, CELF1, SLC25A4, NPM3, PAFAH1B1, RFTN1, PRPF6, GLRX3, PSAT1, SRI, CAPRIN1, PRKCSH, HMGN1, PHB1, CAPZB, SUPT16H, RTCB, PHGDH, LBR, CAPN1, SEC61B, RPSA, CORO1A, AGK, AARS1, GATD3, ME2, SUGT1, SLC25A11, NDUFS1, GSPT1, MAT2A, RPLP2, EEF2, DDX21, NOP2, SSR1, MCCC2, CCT3, ENO1, RRBP1, STIP1, FLII, COPZ1, TXNDC17, EIF5B, ARHGDIB, RPL3, HSD17B12, TOR1AIP1, PSMC4, EIF3H, WDFY4, FAU, SLIRP, HNRNPA2B1, RAB21, MYO1G, PDCD5, THEMIS2, G3BP1, RPS4Y1, ELOB, LRRC47, PSMD8, CTSC, LACTB, CYFIP1, FUCA1, PPA2, DBI, TXN, VAMP8, GNAI2, EIF3B, PFDN1, RPS9, UFM1, SMC1A, APOB, MSN, ACTR2, CNN2, PPP1R7, RAD23A, ACTR3, NDUFV2, LTA4H, APRT, RUVBL1, HSPD1, PRDX3, CCAR2, NDUFA5, NFKB1, LMNB1, NUTF2, NSF, RTN4, IDH3A, TFG, NDUFS8, SART3, SLC25A3, PSMB1, HDLBP, ACTBL2, BASP1, CAT, ACAT1, RGS10, TUBB3, RPN1, IPO4, VASP, HDAC1, MAPRE1, MYH10, GSTK1, GORASP2, RAB2A, RHOC, NSUN2, PMVK, HSDL2, MX1, ISG20, MCM3, MCM5, RAP1A, ZYX, XRCC6, STAT3, CCT2, CD2AP, CD70, PRPSAP2, RPL8, SERBP1, PDHB, IL4I1, RCSD1, OAS3, SCRN1, DARS2, RO60, CRIP1, RAB1A, ACSL1, HVCN1, TMSB4X, GLS, ATP5PD, RPL38, EIF2S2, ATP5PF, MARCKSL1, PTK2B, ARPC5, PPME1, OGA, AK4, ATP5F1C, AK2, CHCHD3, ENTPD1, ARL1, YARS1, CLIC1, PSMB3, SCP2, SRP14, HP1BP3, PRKDC, RPL14, IVL, IDH3G, PRDX5, RPL27, ACOT7, GART, ALYREF, SARNP, MCM7, CCT5, TTLL12, SLC25A5, EPRS1, GOT2, PNPT1, NDUFA8, RNH1, NAE1, PACSIN2, PSMD11, ECH1, CISD1, IFIT3, HMGA1, PPP1CC, FCRLA, RPS13, ANXA6, P4HB, PGAM5, CASP3, PRPF31, SEC23B, COX5A, SNRPA, RPS7, NDUFAB1, RHOG, FARSB, HDGF, SEC24D, PRKAR1A, CYFIP2, COPA, COTL1, SASH3, DKC1, GLRX, RANGAP1, PRPS1, NAP1L4, PPP2R1A, EIF3E, SEC24C, CMPK1, CBX3, SH3BP1, TOMM22, BUB3, PYCR1, CBX5, COPS6, HLA-DQA1, LSM4, EIF4H, WDR77, EIF3M, RPN2, LONP1, HNRNPF, DDX46, RPL23A, EIF4A1, NPEPPS, COX5B, PSMC5, SYNCRIP, SMU1, RPS27L, RBBP4, ARHGAP45, SRSF9, RPL23, PDCD6IP, TOP1, CYB5B, UBA2, NARS1, PSMD14, ATP2A2, PSPC1, KPNA2, TRMT112, LRPPRC, CTSH, TUBA1B, STMN2, TRA2B, RBM14, H1-5, NAGK, NEK9, AIP, HNRNPL, ANXA4, RPL36AL, PDIA6, S100A4, PDCD6, SSR4, IARS1, TARS1, ANP32B, LASP1, PRDX6, PARP1, SNX1, ESD, PTGES3, GSDME, GMPPA, RPS6, HDAC2, NANS, H1-10, RPL7A, DENR, PSMB10, ACADS, PSMB2, UBE2V2, GATM, NIPSNAP1, TKT, CAPZA1, EIF4E, RPL5, PPM1G, ERO1A, GANAB, CS, SEC31A, TOMM40, CCT6B, PRMT1, BCLAF1, AKR1A1, PAK2, TUBB6, PRPF8, SNRNP200, IPO5, BST2, GDI2, H3-7, MCM4, RPL6, ATAD3A, CHMP4A, SNAP23, TXNDC12, EIF2A, CAND1, NNT, SH3BGRL3, HNRNPC, PPP2R2A, HLA-DRB1, G6PD, SNX5, TALDO1, UBE2I, BAX, RANBP1, NFKB2, DPP3, NOLC1, SUMF2, SUCLA2, MYH9, PGM1, RAN, GSTP1, SLAMF1, ATXN10, UFC1, PDAP1, ETFA, CDC37, MATR3, OGDH, COXFA4, KHSRP, CAD, PCBP1, UBLCP1, MTHFD1, GNAI3, ARHGDIA, DARS1, HLA-DRB5, PDHA1, CLTC, PSMD3, DBNL, HK1, RFC4, LMNB2, ACTB, PFKP, RPS3, DDX6, TUFM, VARS1, LPXN, CAP1, SLC25A1, HINT2, TYMP, RBM25, IDH1, ARPC1B, PABPC4, DLST, CAPNS1, ATP1A1, RCC2, MTPN, CAMK2D, CD48, DUT, DIS3, PFDN6, PUF60, RPS5, EIF3G, ABRACL, GOT1, MYO1E, HADH, COPS3, NME1, PSMA6, GNAS, ATOX1, TCP1, CCT8, NCF2, CSRP1, HNRNPH2, VIM, FUS, PRKCD, U2AF1, UBA1, IDH3B, UBAP2L, EIF3I, ITPA, HNRNPR, PFN1, IRF4, NDUFB11, CSTB, MDH2, GET3, CYP51A1, DNAJC7, RAB7A, PPIB, YWHAZ, SRP9, SF3B2, AHCY, CD99, TARDBP, PKM, SRRT, KHDRBS1, CDV3, TBCA, PSMD13, TMED10, RBM3, ABHD14B, HLA-B, IFI30, RPS15, PPP1CA, SNRPD3, USO1, FARSA, HNRNPH3, MCTS1, CFL1, COX7A2, MCM6, EIF4G2, SND1, LCP1, PTPA, CRKL, LYPLA1, SRSF2, MANF, GBE1, AP1B1, RPL13, DNM2, DYNC1I2, COX4I1, ARPC2, HNRNPM, NDUFS3, RUVBL2, EIF5, COPB1, RAB14
Column: LSA-2021-01359_TableS2.xlsx-6_LCL_IN_ctrl1_vs_V335M_Stats-Gene_names; LSA-2021-01359_TableS2.xlsx-7_LCL_IN_ctrl2_vs_V335M_Stats-Gene_names; LSA-2021-01359_TableS2.xlsx-8_LCL_IN_ctrl3_vs_D628V_Stats-Gene_names; LSA-2021-01359_TableS2.xlsx-9_LCL_IN_ctrl4_vs_D628V_Stats-Gene_names

Paper: PMC9481933 (part 2 of 5)
